Paper: PMC6363629
Source: Rummagene, which extracts columns of genes from supplementary tables. Genes are given as human symbols even where the study used another organism, and not in the table's order.

Column: 12192_2018_954_MOESM5_ESM.xlsx-Heart-GG
Caption: a protein network analysis including metabolites, and an integration of pathway analyses. Supplementary file **5**  Overview of network analysis. The data were obtained from protein network analysis using the STRING software, Protein and metabolite analysis using the STITCH software, and grouped pathways analysis using the Cytoscape software with the ClueGo app. (XLSX 141 kb)
Genes (68): ABL2, ACACA, ACAD9, ACTB, AXIN1, BUB1B, CDK17, CENPO, CENPU, COL15A1, COL1A2, COL20A1, COL5A2, COL6A1, CREB1, CREM, CTBP2, DDX50, DECR1, DHRS3, ERBB2, EXOSC10, HADHB, HDAC2, HDAC7, HSP90AB1, HSPA5, HSPA8, INSR, JUN, KDM2B, KNTC1, KRR1, LYN, MAP2K2, MAPK10, MCM4, MET, MIS12, MKKS, MRTO4, MTHFD1L, MYBL2, NCOR2, NDUFA10, NDUFA2, NDUFA7, NDUFA8, NDUFB8, NDUFB9, NDUFS3, NR4A3, NRAS, POLR1A, POLR2F, PPP2CB, RAC1, RPLP1, SF3B1, SF3B6, SNRPD3, SNRPE, TTLL4, TUBB1, VAV2, WDR3, XPO1, ZWILCH

Column: 12192_2018_954_MOESM5_ESM.xlsx-Heart-HS
Genes (54): ACSS3, ACTB, ADCY1, AP2B1, ARHGAP15, ARHGAP24, CCNA2, CCT7, CDK14, CDK17, CREB1, CREM, CSNK2A1, DDX50, DECR1, EGFR, ERBB2, FGF2, GJA1, HADHB, HDAC2, HSP90AB1, HSPA5, HSPA8, JUN, KRR1, LYN, MCM4, MRAS, MX1, MYBL2, NCOR2, NDUFA10, NDUFA2, NDUFA7, NDUFA8, NDUFB8, NDUFB9, NDUFS3, POLR1A, PRKCD, RAC3, RB1, RHOJ, RPL35A, RPS27A, SF3B1, SF3B6, SNRPD3, SNRPE, STAT1, TUBB1, XPO1, YWHAQ

Column: 12192_2018_954_MOESM5_ESM.xlsx-Heart-HS_1
Genes (16): AGT, BUB1B, CREM, EXOSC1, EXOSC10, EXOSC5, EXOSC9, FOS, HRAS, JUN, MAPK1, MCM3, MRTO4, NOTCH1, PCNA, TUBB1

Column: 12192_2018_954_MOESM5_ESM.xlsx-Heart-Unnamed_6
Genes (103): ABL2, ACACA, ACAD9, ACSS3, ACTB, ADCY1, AGT, AP2B1, ARHGAP15, ARHGAP24, AXIN1, BUB1B, CCNA2, CCT7, CDK14, CDK17, CENPO, CENPU, COL15A1, COL1A2, COL20A1, COL5A2, COL6A1, CREB1, CREM, CSNK2A1, CTBP2, DDX50, DECR1, DHRS3, EGFR, ERBB2, EXOSC1, EXOSC10, EXOSC5, EXOSC9, FGF2, FOS, GJA1, GRB2, HADHB, HDAC2, HDAC7, HRAS, HSP90AB1, HSPA5, HSPA8, INSR, JUN, KDM2B, KNTC1, KRR1, LYN, MAP2K2, MAPK1, MAPK10, MCM3, MCM4, MET, MIS12, MKKS, MRAS, MRTO4, MTHFD1L, MX1, MYBL2, NCOR2, NDUFA10, NDUFA2, NDUFA7, NDUFA8, NDUFB8, NDUFB9, NDUFS3, NOTCH1, NR4A3, NRAS, PCNA, POLR1A, POLR1B, POLR2F, PPP2CB, PRKCD, RAC1, RAC3, RB1, RHOJ, RPL35A, RPL37A, RPLP1, RPS27A, SF3B1, SF3B6, SNRPD3, SNRPE, STAT1, TTLL4, TUBB1, VAV2, WDR3, XPO1, YWHAQ, ZWILCH

Column: 12192_2018_954_MOESM5_ESM.xlsx-Meat-GG
Genes (92): ABL1, ABL2, ACTN1, ACTR1A, AKT1, ANXA1, ARHGAP5, ASCC3, ASF1A, CASP7, CECR2, COL1A2, COL4A3, COL6A3, CREB1, CREM, CTBP1, DDX27, DDX47, DDX59, DHX37, DVL3, EEF1A1, EFTUD2, ELP3, EPRS1, ERBB4, FURIN, GAR1, GNA12, GRB14, GTPBP4, HCLS1, HDAC8, HSP90AA1, HSPA8, ITGB1, KAT2A, KIF11, KRR1, LATS2, LRRK2, MAD2L1, MAGOH, MAPK1, MAPK6, MEF2A, MET, MYB, MYC, MYD88, MYO5A, NAT10, NIP7, NOC2L, NSUN3, NSUN7, PA2G4, PABPC1L, PDGFRA, PIAS4, POLR1A, POLR2C, PRMT8, PTK2B, RAB22A, RAB36, RBX1, RHOH, RPF1, RPL9, RPS6KA1, SEC63, SETD2, SRSF1, STAT3, STK32C, STYK1, TDRD12, TOP2A, TOP2B, TUBA1C, UBE2D1, UBXN7, UTP14A, UTP15, UTP23, UTP4, VEGFA, WDR31, WDR36, XPO1

Column: 12192_2018_954_MOESM5_ESM.xlsx-Meat-HS
Genes (67): ABL1, ACOX1, ADRA1B, AHCTF1, AKT1, CDC20, CDK14, COL1A2, COL21A1, COL3A1, CPSF7, CREB1, CREM, CSTF3, CTNNB1, DDX41, DHX37, DNAJC10, DPP4, EEF1A1, EFTUD2, EPRS1, ESR1, FURIN, GAR1, GNA11, GNAQ, GTPBP4, HDAC1, HGS, HSPA8, HSPD1, ITGB1, KRAS, KRR1, MAP2K5, MAPK1, MCM3, MYC, MYO5A, NFKB1, NSUN3, PES1, PIKFYVE, POLE3, POLR1A, POLR2C, PPARA, PRKX, PRPF4, PTBP1, RBX1, RRP1B, SEC61B, SF3B1, SRPK2, SRSF1, SRSF10, STAT3, SUMO2, TOP2A, UBE2L3, UTP14A, WDR1, WDR31, XPO1, YTHDC2

Column: 12192_2018_954_MOESM5_ESM.xlsx-Meat-Unnamed_6
Genes (140): ABL1, ABL2, ACOX1, ACTN1, ACTR1A, ADRA1B, AHCTF1, AKT1, ANXA1, ARHGAP5, ASCC3, ASF1A, CASP7, CDC20, CDK14, CECR2, COL1A2, COL21A1, COL3A1, COL4A3, COL6A3, CPSF7, CREB1, CREM, CSTF3, CTBP1, CTNNB1, DDX27, DDX41, DDX47, DDX59, DECR1, DHX37, DNAJC10, DPP4, DVL3, EEF1A1, EFTUD2, ELP3, EPRS1, ERBB4, ESR1, FURIN, GAR1, GNA11, GNA12, GNAQ, GRB14, GTPBP4, HCLS1, HDAC1, HDAC8, HGS, HIF1A, HSP90AA1, HSP90AB1, HSPA8, HSPD1, ITGB1, JUN, KAT2A, KIF11, KRAS, KRR1, LATS2, LRRK2, MAD2L1, MAGOH, MAP2K5, MAPK1, MAPK6, MCM3, MEF2A, MET, MRPL17, MYB, MYC, MYD88, MYO5A, NAT10, NFKB1, NIP7, NOC2L, NSUN3, NSUN7, PA2G4, PABPC1L, PAPSS1, PDGFRA, PES1, PIAS4, PIKFYVE, POLE3, POLR1A, POLR2A, POLR2C, PPARA, PPARG, PRKX, PRMT8, PRPF4, PTBP1, PTK2B, RAB22A, RAB36, RBX1, RHOH, RPF1, RPL9, RPS6KA1, RRP1B, SEC61B, SEC63, SETD2, SF3B1, SRPK2, SRSF1, SRSF10, STAT3, STK32C, STYK1, SUMO2, TDRD12, TOP2A, TOP2B, TUBA1C, UBE2D1, UBE2L3, UBXN7, UTP14A, UTP15, UTP23, UTP4, VEGFA, WDR1, WDR3, WDR31, WDR36, XPO1, YTHDC2

Column: 12192_2018_954_MOESM5_ESM.xlsx-Spleen-GG
Genes (76): ACACA, ACLY, AK1, AKT1, ALDH1A3, ATP5F1C, ATP5PB, BCKDHB, BIRC5, BUB1B, CCR8, CDK1, CENPC, CENPE, CLTCL1, CTNNA3, CUL4B, CXCR4, DDX47, DHX8, DRD2, DRD4, ELOC, ESR1, FBN1, FDFT1, GNL2, HDAC8, HEATR1, HNF1A, HNRNPD, HRAS, HSP90B1, HSPA4L, LPAR1, LSS, MAK16, MAP2K2, MAPK12, MAPK14, MAPRE1, MRTO4, MX1, NCBP1, NIP7, NSD2, P4HB, PABPC1L, PCNA, PDE10A, PDIA6, PIK3CA, PLA2G4A, PRDX4, PRKCB, PRKX, PRPF6, PRPF8, PUM1, RIOK1, RPL13, RPL37A, RPS6KA3, RRAD, SMARCC1, SOS2, SPTAN1, STX1A, SURF6, SYNJ1, TAF1, TCP1, UBA7, UTP6, WDR75, WWP1

Column: 12192_2018_954_MOESM5_ESM.xlsx-Spleen-HS
Genes (123): ACLY, ACTA1, ACTBL2, ACTC1, AKT1, AP3B1, AR, ARF1, ARFGEF2, ASH2L, BIRC5, BRIX1, BUD31, CAD, CCNE1, CDC20, CDC27, CDK1, CDK18, CEP55, COL1A2, COL3A1, DCAF13, DCLK1, DDX24, DDX47, DNAJA3, DRD2, DROSHA, DVL1, E2F1, ECHDC1, EIF4E2, EP300, EPHB1, ERO1A, ESR1, FBN1, FCF1, FDFT1, GNL2, GP1BB, GTF2B, HADHB, HDAC2, HEATR1, HIPK1, HNRNPU, HRAS, HSPA4, HSPA4L, HSPA8, IGBP1, INSR, ITGB3, JUN, LINGO1, LMAN1, LPAR2, LPL, MAK16, MAP1LC3A, MAPK12, MAPK14, MAPRE1, MDN1, MRPS18A, MRPS18C, MRTO4, MX1, MYH15, NIP7, NSF, NUBPL, NUMA1, P4HB, PABPC1L, PAK4, PDIA5, PDIA6, PHF5A, POLR1B, POLR1E, PPIE, PRKAR2B, PRKG1, PRKG2, PRPF6, PRPF8, PTGS1, PTPN6, RAE1, RAN, RASL11A, RB1, RGS1, RPL23, RRAD, SEC11A, SEC13, SF3B6, SMARCA5, SPTAN1, SRRM1, SSBP1, STAR, SUCLG2, SUPT5H, TAF1, TAOK1, TLE1, TLR3, TLR4, TNS3, TUBA4A, TXNDC5, TXNL4A, UBA7, UBE4B, WDR12, WDR59, WDR75, YWHAG

Column: 12192_2018_954_MOESM5_ESM.xlsx-Spleen-Unnamed_6
Genes (171): ACACA, ACLY, ACTA1, ACTBL2, ACTC1, AK1, AKT1, ALDH1A3, AP3B1, AR, ARF1, ARFGEF2, ASH2L, ATP5F1C, ATP5PB, BCKDHB, BIRC5, BRIX1, BUB1B, BUD31, CAD, CCNE1, CCR8, CDC20, CDC27, CDK1, CDK18, CENPC, CENPE, CEP55, COL1A2, COL3A1, CTNNA3, CUL4B, CXCR4, DCAF13, DCLK1, DDX24, DDX47, DHX8, DNAJA3, DRD2, DRD4, DROSHA, DVL1, E2F1, ECHDC1, EIF4E2, ELOC, EP300, EPHB1, ERO1A, ESR1, FBN1, FCF1, FDFT1, GNL2, GP1BB, GTF2B, HADHB, HDAC2, HDAC8, HEATR1, HIPK1, HNF1A, HNRNPD, HNRNPU, HRAS, HSP90B1, HSPA4, HSPA4L, HSPA8, IGBP1, INSR, ITGB3, JUN, LINGO1, LMAN1, LPAR1, LPAR2, LPL, LSS, MAK16, MAP1LC3A, MAP2K2, MAPK12, MAPK14, MAPRE1, MDN1, MRPS18A, MRPS18C, MRTO4, MX1, MYH15, NCBP1, NIP7, NSD2, NSF, NUBPL, NUMA1, P4HB, PABPC1L, PAK4, PCNA, PDE10A, PDIA5, PDIA6, PHF5A, PIK3CA, PLA2G4A, POLR1B, POLR1E, POLR2A, PPIE, PRDX4, PRKAR2B, PRKCD, PRKG1, PRKG2, PRKX, PRPF6, PRPF8, PTGS1, PTPN6, PUM1, RAC1, RAE1, RAN, RASL11A, RB1, RGS1, RIOK1, RPL11, RPL13, RPL23, RPL37A, RPS6KA3, RRAD, SEC11A, SEC13, SF3B6, SMARCA5, SMARCC1, SOS2, SPTAN1, SRRM1, SSBP1, STAR, STX1A, SUCLG2, SUPT5H, SURF6, SYNJ1, TAF1, TAOK1, TCP1, TLE1, TLR3, TLR4, TNS3, TUBA4A, TXNDC5, TXNL4A, UBA7, UBE4B, UTP6, WDR12, WDR59, WDR75, WWP1, YWHAG

Column: 12192_2018_954_MOESM5_ESM.xlsx-Gene_info_-_GeneCards-Genes
Genes (370): ABL1, ABL2, ACACA, ACAD9, ACLY, ACOX1, ACSS3, ACTA1, ACTB, ACTBL2, ACTC1, ACTN1, ACTR1A, ADCY1, ADRA1B, AGT, AHCTF1, AK1, AKT1, ALDH1A3, ANXA1, AP2B1, AP3B1, AR, ARF1, ARFGEF2, ARHGAP15, ARHGAP24, ARHGAP5, ASCC3, ASF1A, ASH2L, ATP5F1C, ATP5PB, AXIN1, BCKDHB, BIRC5, BRIX1, BUB1B, BUD31, CAD, CASP7, CCNA2, CCNE1, CCR8, CCT7, CDC20, CDC27, CDK1, CDK14, CDK17, CDK18, CECR2, CENPC, CENPE, CENPO, CENPU, CEP55, CLTCL1, COL15A1, COL1A2, COL20A1, COL21A1, COL3A1, COL4A3, COL5A2, COL6A1, COL6A3, CPSF7, CREB1, CREM, CSNK2A1, CSTF3, CTBP1, CTBP2, CTNNA3, CTNNB1, CUL4B, CXCR4, DCAF13, DCLK1, DDX24, DDX27, DDX41, DDX47, DDX50, DDX59, DECR1, DHRS3, DHX37, DHX8, DNAJA3, DNAJC10, DPP4, DRD2, DRD4, DROSHA, DVL1, DVL3, E2F1, ECHDC1, EEF1A1, EFTUD2, EGFR, EIF4E2, ELOC, ELP3, EP300, EPHB1, EPRS1, ERBB2, ERBB4, ERO1A, ESR1, EXOSC1, EXOSC10, EXOSC5, EXOSC9, FBN1, FCF1, FDFT1, FGF2, FOS, FURIN, GAR1, GJA1, GNA11, GNA12, GNAQ, GNL2, GP1BB, GRB14, GRB2, GTF2B, GTPBP4, HADHB, HCLS1, HDAC1, HDAC2, HDAC7, HDAC8, HEATR1, HGS, HIF1A, HIPK1, HNF1A, HNRNPD, HNRNPU, HRAS, HSP90AA1, HSP90AB1, HSP90B1, HSPA4, HSPA4L, HSPA5, HSPA8, HSPD1, IGBP1, INSR, ITGB1, ITGB3, JUN, KAT2A, KDM2B, KIF11, KNTC1, KRAS, KRR1, LATS2, LINGO1, LMAN1, LPAR1, LPAR2, LPL, LRRK2, LSS, LYN, MAD2L1, MAGOH, MAK16, MAP1LC3A, MAP2K2, MAP2K5, MAPK1, MAPK10, MAPK12, MAPK14, MAPK6, MAPRE1, MCM3, MCM4, MDN1, MEF2A, MET, MIS12, MKKS, MRAS, MRPL17, MRPS18A, MRPS18C, MRTO4, MTHFD1L, MX1, MYB, MYBL2, MYC, MYD88, MYH15, MYO5A, NAT10, NCBP1, NCOR2, NDUFA10, NDUFA2, NDUFA7, NDUFA8, NDUFB8, NDUFB9, NDUFS3, NFKB1, NIP7, NOC2L, NOTCH1, NR4A3, NRAS, NSD2, NSF, NSUN3, NSUN7, NUBPL, NUMA1, P4HB, PA2G4, PABPC1L, PAK4, PAPSS1, PCNA, PDE10A, PDGFRA, PDIA5, PDIA6, PES1, PHF5A, PIAS4, PIK3CA, PIKFYVE, PLA2G4A, POLE3, POLR1A, POLR1B, POLR1E, POLR2A, POLR2C, POLR2F, PPARA, PPARG, PPIE, PPP2CB, PRDX4, PRKAR2B, PRKCB, PRKCD, PRKG1, PRKG2, PRKX, PRMT8, PRPF4, PRPF6, PRPF8, PTBP1, PTGS1, PTK2B, PTPN6, PUM1, RAB22A, RAB36, RAC1, RAC3, RAE1, RAN, RASL11A, RB1, RBX1, RGS1, RHOH, RHOJ, RIOK1, RPF1, RPL11, RPL13, RPL23, RPL35A, RPL37A, RPL9, RPLP1, RPS27A, RPS6KA1, RPS6KA3, RRAD, RRP1B, SEC11A, SEC13, SEC61B, SEC63, SETD2, SF3B1, SF3B6, SMARCA5, SMARCC1, SNRPD3, SNRPE, SOS2, SPTAN1, SRPK2, SRRM1, SRSF1, SRSF10, SSBP1, STAR, STAT1, STAT3, STK32C, STX1A, STYK1, SUCLG2, SUMO2, SUPT5H, SURF6, SYNJ1, TAF1, TAOK1, TCP1, TDRD12, TLE1, TLR3, TLR4, TNS3, TOP2A, TOP2B, TTLL4, TUBA1C, TUBA4A, TUBB1, TXNDC5, TXNL4A, UBA7, UBE2D1, UBE2L3, UBE4B, UBXN7, UTP14A, UTP15, UTP23, UTP4, UTP6, VAV2, VEGFA, WDR1, WDR12, WDR3, WDR31, WDR36, WDR59, WDR75, WWP1, XPO1, YTHDC2, YWHAG, YWHAQ, ZWILCH
